Gene lists read by software from the paper's tables and supplementary files (Rummagene). Names were converted to human gene symbols, whatever the organism studied; row order is not kept.

Genes (402): CYBB WIPI2 KDM3B BRD3 TMSB4Y LIG3 TIMM9 PRKAA1 YTHDC2 AMN NOX4 IL1B CISD1 MDM4 IFNA17 KLHDC3 CIRBP NFE2L2 PARP10 CDKN2A YAP1 CDCA3 GABARAPL2 TF TRIM46 NOX1 AQP3 PGD TSC1 GSTM1 CDC25A PARP6 CYP4F8 NR4A1 ABHD12 MIB2 MAPKAP1 ADAM23 TGFB1 CAMKK2 PEX6 PRR5 SIRT2 PARP15 PROM2 ENPP2 IFNA21 GOT1 TXN ELAVL1 ACSL3 ACSL4 PHKG2 NR1D1 CHAC1 ZFP36 MGST1 PARP1 MYB POR TMSB4X RELA CFL1 SOCS1 RBMS1 RRM2 PLIN2 SLC38A1 ATG7 FANCD2 PIK3CA RARRES2 ALOXE3 HSPA5 EPAS1 HRAS ABCC1 GLRX5 PARP2 PML CDKN1A PIR TP53 INTS2 ALOX5 MAPK3 TGFBR1 ACADSB MAPK1 HSPB1 GJA1 IDO1 FTL IDH1 ATF2 HMOX1 DUOX1 ATG16L1 GDF15 LGMN EZH2 FADS1 PARP12 CREB3 COX4I2 TYRO3 FBXW7 MMD FNDC5 ALDH3A2 FGF21 PPARD ATG5 CYB5R1 TFRC MIB1 FOXO4 CHMP5 BEX1 WWTR1 PARP11 SRC ABCC5 TTPA MICU1 NT5DC2 NRAS PARP9 ATG13 FXN MLLT1 P4HB KRAS AKR1C1 DNAJB6 CREB1 IL6 IFNA4 BCAT2 CHP1 STAT3 ATM PEX2 EGLN2 COPZ1 CAV1 PTPN18 USP7 SRSF9 SLC39A7 KDM5A HELLS RB1 MUC1 PARP8 LCE2C GLS2 ADIPOQ BRPF1 SUV39H1 IFNA13 NOX5 NOS2 SCP2 MLST8 IFNA14 ADAMTS13 TOR2A ZEB1 PPP1R13L SOX2 IFNA6 BID NQO1 TFAM AIFM2 PHF21A NR5A2 VCP CHMP1A MTCH1 GSK3B DDR2 SCD SLC7A11 ACVR1B CCDC6 ARF6 BMAL1 ACSL1 ALOX15 CS ACSF2 TBK1 WIPI1 GCH1 MYCN FAR1 KDM6B ANO6 ELOVL5 ENO3 MS4A15 PARP4 SMAD7 SAT1 TFR2 HSF1 LPIN1 LCN2 SQSTM1 ULK1 RPL8 FTH1 CDO1 KIF20A LIFR G6PD BECN1 TMBIM4 SLC16A1 SREBF1 TRIB2 PAQR3 ATF4 MTDH CISD2 SNX5 KMT2D AQP5 BRD2 PGRMC1 GRIA3 TIMP1 AGPS HMGB1 PARP3 TLR4 PRKAA2 MTOR BRD7 SLC3A2 ATG4D GSTZ1 YY1AP1 MAP3K14 AR MDM2 ATF3 RICTOR SNCA AEBP2 ATG3 CD44 METTL14 GPX4 MAPK8 DLD SLC11A2 ISCU PARK7 IFNA16 CTSB SIAH2 CHMP6 PDSS2 NR1D2 FZD7 VDR SIRT6 MAPK9 TRIM21 TFAP2A LYRM1 BAP1 OSBPL9 ALOX12 KEAP1 NEDD4L IFNA2 PANX2 PLA2G6 PRDX1 SREBF2 FADS2 ALOX15B DUOX2 DCAF7 AQP8 NF2 CDH1 IFNG NFS1 PARP16 POM121L12 SLC39A14 CD82 BRD4 TP63 KLF2 CPEB1 SIRT3 NEDD4 LAMP2 IFNA8 ULK2 FABP4 KDM4A PRDX6 LONP1 EGR1 AKR1C2 AKT1S1 KDM5C SLC40A1 PANX1 CREB5 PROK2 IREB2 ALOX12B DHODH ACO1 USP35 PEX12 CYGB CBS SLC25A28 OTUB1 PTGS2 PARP14 ACOT1 VDAC2 SLC1A5 AKR1C3 IDH2 SESN2 NDRG1 LPCAT3 NOX3 HCAR1 PPARA JUN NUPR1 SMPD1 PTPN6 DECR1 MAPK14 IFNA5 HIF1A HILPDA SMG9 PRKCA CP SIRT1 FLT3 PEX10 FURIN SELENOI TRIM26 ETV4 MPC1 NCOA4 HDDC3 MAP3K11 FH QSOX1 MEF2C NCOA3 MT1G MTF1 TERT AHCY PTEN BACH1 PDK4 GALNT14 AGPAT3 ECH1 CA9 EMC2 RPTOR STK11 SNX4 TNFAIP3 BRDT DAZAP1 MAP1LC3A PEX3 MFN2 DPEP1 EGFR GCLC USP11 PPARG GABARAPL1 MIOX FTMT SENP1 PEBP1 DPP4 PIEZO1 IFNA10
Column: medi-102-e34371-s001.xlsx-Sheet1-Table_S1_420_genes_related_to_ferroptosis_from_the_FerrDb_database

Genes (166): IL1B BEX1 SMPD1 PTGS2 BMAL1 LONP1 MLLT1 SUV39H1 MAPK3 SLC38A1 CHAC1 PTPN18 NT5DC2 FTH1 PARP1 PARP3 TMBIM4 AKR1C1 KLF2 RPL8 ALOX15B GSK3B GALNT14 ENPP2 MAPK8 CYP4F8 NF2 LPIN1 ISCU MTF1 WIPI1 TFAM AIFM2 PARP4 ATF3 ALOX12B DPEP1 MFN2 TGFBR1 ADAM23 ALOX5 BRD3 CCDC6 ATG3 ACSL4 DHODH PPARG HMGB1 CYGB BCAT2 MAP1LC3A SLC40A1 HIF1A ULK2 MAPK14 EPAS1 STAT3 MAPK1 LAMP2 VDAC2 POR MICU1 SREBF2 NQO1 MAP3K14 DCAF7 NEDD4 PARP16 LCN2 USP7 PROK2 COPZ1 TLR4 IFNG ECH1 TXN CDH1 ATG7 TTPA CISD2 BRD4 PHF21A PGD AKR1C3 BACH1 KDM6B QSOX1 MAP3K11 PPARD GABARAPL1 PEX3 PTEN PEBP1 FXN SAT1 FAR1 TBK1 AGPAT3 BRD7 NDRG1 PARK7 VDR CIRBP ACSL1 PANX2 CBS FURIN METTL14 PLA2G6 CYBB SNX4 CISD1 ABCC5 SRC FH CD82 ADAMTS13 CHP1 ACADSB NFE2L2 SLC1A5 BID ATG16L1 ULK1 MAPKAP1 FADS2 TP53 CREB5 LCE2C LGMN ALOX15 ACO1 NR1D1 TGFB1 GCLC SMAD7 GOT1 SIRT1 USP11 SLC7A11 PEX12 CAMKK2 MPC1 KDM3B KMT2D PARP2 CHMP5 CDKN1A ACVR1B NR1D2 PDK4 ATM RBMS1 TIMM9 SLC39A14 AEBP2 DPP4 TRIB2 G6PD RPTOR IFNA21 KRAS CA9 AQP3 HMOX1 ZFP36
Column: medi-102-e34371-s002.xlsx-Sheet1-Table_S2_171_DE-FRGs_were_retrived_from_the_dataset_GSE32472

Paper: PMC10662800
